Paper: PMC6817565 (part 3 of 3)
Gene lists read by software from the paper's tables and supplementary files (Rummagene). Names were converted to human gene symbols, whatever the organism studied; row order is not kept.

Column: DataSheet_1.xlsx-supplementary_table_4-supplementary_table_4_Target_genes_of_hsa_pir_005553
Caption: two included piRNAs. Module brown consisted of hsa_piR_000627, hsa_piR_005553, and 2,721 other genes ( **Supplementary Table 1**)  Click here for additional data file
Genes (314): AADAT, AARS2, ABCB8, ABCB9, ABCD1, ABL1, ACTR1B, ADGRA2, ADPRS, AGAP1, AKAP8L, ALKBH5, AMFR, ANKRD23, ANKRD52, ANKS1A, AP4M1, AP5B1, APBA1, APOE, ARGLU1, ARPC4, ASPSCR1, ATP8B2, B3GALT6, BORCS6, BRD4, BSN, CAPN15, CBX6, CCDC22, CCDC57, CCDC71, CCDC88C, CD72, CDC42BPB, CDC42BPG, CDR2L, CELSR1, CEMP1, CENPB, CEP72, CGN, CHKA, CHMP6, CIC, CNNM4, CNPY3, COG8, COMT, CPTP, CROCC, CTDSP1, CTNNBIP1, CYB5R3, DDA1, DEF6, DHX34, DLGAP4, DOCK6, DOLK, DOP1B, DOT1L, ECE1, EEF2, ELP5, EME2, ENGASE, EVI5L, EXTL3, FAAP20, FADD, FAM43A, FBRS, FBXO46, FEM1A, FN3K, FOXK1, FZR1, GBF1, GCC1, GCN1, GIGYF1, GLG1, GLRX5, GNA11, GNPTG, GPR137, GRHL2, GRWD1, GSE1, H1-10, HNRNPA0, HOXB13, HPCA, HS1BP3, HTT, IGF2R, IL18BP, IMP3, INAFM1, ING5, INPP5E, INTS1, IP6K2, IPO13, IQSEC1, IQSEC2, IRF2BP1, IRF2BPL, IVD, JUP, KDELR2, KDM3B, KHSRP, KIAA0319L, KIF1C, KIF5C, KLC4, KLHL22, KLK2, KMT2B, KMT2D, LAMA5, LETM1, LMAN2, LMNB2, LMTK2, LRP3, LRRC47, MAP3K2, MAST3, METRN, MFSD12, MICAL3, MLLT1, MMP24OS, MN1, MNT, MOB3A, MRPL14, MRPS26, MTA1, MTCL2, MTOR, MTSS2, MXD4, MYDGF, MYH9, N4BP1, NACC1, NATD1, NBEAL2, NCOA5, NDST1, NECTIN2, NFIC, NFIX, NIPSNAP1, NOTCH1, NOTCH3, NPLOC4, NPRL3, NR4A1, NUDC, NUP210, NXF1, OPLAH, P2RY11, PACS1, PACS2, PARP1, PCNX3, PDCD11, PEX6, PGAP6, PHF2, PHLPP1, PIAS4, PIEZO1, PINK1, PIP5K1C, PKP3, PLXNA1, PLXNA3, PLXND1, PNKP, POLDIP2, POLR2L, POLRMT, POM121, PPP1R14B, PPP1R9B, PPP6R1, PRCC, PROB1, PRPF6, PRR12, PSKH1, PTOV1, PYGB, PYGO2, RAB11B, RAD23B, RAI1, RBBP6, RBM15B, RCC1L, RCC2, RETREG2, REXO1, RFX1, RIC8A, RNF103, RNF216, RNF44, ROCK1, RRP9, RTL6, RXRA, SAFB2, SAMD1, SART1, SBK1, SCAF1, SEPHS2, SET, SF3A2, SGTA, SHROOM2, SIPA1L3, SLAIN2, SLC12A9, SLC19A1, SLC1A4, SLC1A5, SLC25A42, SLC27A4, SLC27A5, SLC5A2, SLC5A6, SLX4, SMO, SMPD4, SMYD5, SNAPC4, SNRNP200, SNRNP70, SNTA1, SOX12, SP2, SPATA21, SPATA2L, SPINDOC, SPPL2B, SPRN, SQLE, SRRM2, ST14, SUFU, TAB1, TANC1, TBC1D16, THAP11, THAP3, THAP4, THRA, TIMM13, TKFC, TMCO1, TMED9, TMEM115, TMEM120B, TMEM223, TOB2, TOM1L2, TRAF7, TSC2, TSNARE1, TSNAXIP1, TSPAN31, UBE2M, UCK2, UNK, VAMP2, VPS18, VPS26B, WDR33, WDR55, WIPI2, YIPF2, ZACN, ZBTB16, ZBTB47, ZC3H3, ZC3H7B, ZDHHC18, ZER1, ZFHX3, ZHX2, ZNF135, ZNF282, ZNF316, ZNF319, ZNF335, ZNF526, ZNF579, ZNF672, ZNF777, ZNF783, ZNF787, ZNF862, ZNF865, ZZEF1

Column: DataSheet_1.xlsx-supplementary_table_4-Unnamed_1
Caption: two included piRNAs. Module brown consisted of hsa_piR_000627, hsa_piR_005553, and 2,721 other genes ( **Supplementary Table 1**)  Click here for additional data file
Genes (315): AADAT, AARS2, ABCB8, ABCB9, ABCD1, ABL1, ACTR1B, ADGRA2, ADPRS, AGAP1, AKAP8L, ALKBH5, AMFR, ANKRD23, ANKRD52, ANKS1A, AP4M1, AP5B1, APBA1, APOE, ARGLU1, ARPC4, ASPSCR1, ATP8B2, B3GALT6, BORCS6, BRD4, BSN, CAPN15, CBX6, CCDC22, CCDC57, CCDC71, CCDC88C, CD72, CDC42BPB, CDC42BPG, CDR2L, CELSR1, CEMP1, CENPB, CEP72, CGN, CHKA, CHMP6, CIC, CNNM4, CNPY3, COG8, COMT, CPTP, CROCC, CTDSP1, CTNNBIP1, CYB5R3, DDA1, DEF6, DHX34, DLGAP4, DOCK6, DOLK, DOP1B, DOT1L, ECE1, EEF2, ELP5, EME2, ENGASE, EVI5L, EXTL3, FAAP20, FADD, FAM43A, FBRS, FBXO46, FEM1A, FN3K, FOXK1, FZR1, GBF1, GCC1, GCN1, GIGYF1, GLG1, GLRX5, GNA11, GNPTG, GPR137, GRHL2, GRWD1, GSE1, H1-10, HNRNPA0, HOXB13, HPCA, HS1BP3, HTT, IGF2R, IL18BP, IMP3, INAFM1, ING5, INPP5E, INTS1, IP6K2, IPO13, IQSEC1, IQSEC2, IRF2BP1, IRF2BPL, IVD, JUP, KDELR2, KDM3B, KHSRP, KIAA0319L, KIF1C, KIF5C, KLC4, KLHL22, KLK2, KMT2B, KMT2D, LAMA5, LETM1, LMAN2, LMNB2, LMTK2, LRP3, LRRC47, MAP3K2, MAST3, METRN, MFSD12, MICAL3, MLLT1, MMP24OS, MN1, MNT, MOB3A, MRPL14, MRPS26, MTA1, MTCL2, MTOR, MTSS2, MXD4, MYDGF, MYH9, N4BP1, NACC1, NATD1, NBEAL2, NCOA5, NDST1, NECTIN2, NFIC, NFIX, NIPSNAP1, NOTCH1, NOTCH3, NPLOC4, NPRL3, NR4A1, NUDC, NUP210, NXF1, OPLAH, P2RY11, PACS1, PACS2, PARP1, PCNX3, PDCD11, PEX6, PGAP6, PHF2, PHLPP1, PIAS4, PIEZO1, PINK1, PIP5K1C, PKP3, PLXNA1, PLXNA3, PLXND1, PNKP, POLDIP2, POLR2L, POLRMT, POM121, PPP1R14B, PPP1R9B, PPP6R1, PRCC, PROB1, PRPF6, PRR12, PRRC2B, PSKH1, PTOV1, PYGB, PYGO2, RAB11B, RAD23B, RAI1, RBBP6, RBM15B, RCC1L, RCC2, RETREG2, REXO1, RFX1, RIC8A, RNF103, RNF216, RNF44, ROCK1, RRP9, RTL6, RXRA, SAFB2, SAMD1, SART1, SBK1, SCAF1, SEPHS2, SET, SF3A2, SGTA, SHROOM2, SIPA1L3, SLAIN2, SLC12A9, SLC19A1, SLC1A4, SLC1A5, SLC25A42, SLC27A4, SLC27A5, SLC5A2, SLC5A6, SLX4, SMO, SMPD4, SMYD5, SNAPC4, SNRNP200, SNRNP70, SNTA1, SOX12, SP2, SPATA21, SPATA2L, SPINDOC, SPPL2B, SPRN, SQLE, SRRM2, ST14, SUFU, TAB1, TANC1, TBC1D16, THAP11, THAP3, THAP4, THRA, TIMM13, TKFC, TMCO1, TMED9, TMEM115, TMEM120B, TMEM223, TOB2, TOM1L2, TRAF7, TSC2, TSNARE1, TSNAXIP1, TSPAN31, UBE2M, UCK2, UNK, VAMP2, VPS18, VPS26B, WDR33, WDR55, WIPI2, YIPF2, ZACN, ZBTB16, ZBTB47, ZC3H3, ZC3H7B, ZDHHC18, ZER1, ZFHX3, ZHX2, ZNF135, ZNF282, ZNF316, ZNF319, ZNF335, ZNF526, ZNF579, ZNF672, ZNF777, ZNF783, ZNF787, ZNF862, ZNF865, ZZEF1
